Source: Rummagene, which extracts columns of genes from supplementary tables. Genes are given as human symbols even where the study used another organism, and not in the table's order.

Genes (7): AP4S1, CWC22, PRKAR1B, SEMA4F, SHISAL1, SPMAP1, TMCC3
Column: 12864_2024_Article_10295.nxml-Table_2-Nearest_Gene

Genes (8): AP4S1, CWC22, NAA15, PRKAR1B, SEMA4F, SHISAL1, SPMAP1, TMCC3
Column: 12864_2024_10295_MOESM2_ESM.docx-2-Nearest_Gene

Paper: PMC11046907
